Gene lists read by software from the paper's tables and supplementary files (Rummagene). Names were converted to human gene symbols, whatever the organism studied; row order is not kept.

Genes (6): ABCB1 ABCC1 CCDC127 KCNC1 NQO1 TMEM63A
Column: v1.xml-Table_4-Gene

Genes (11): ABCB1 ABCG2 ATP7B CCDC127 CYP2C8 ERCC4 GTF2E1 KLC3 TMEM63A TP53 XPC
Column: v1.xml-Table_5-Gene

Paper: PMC4450105
